Paper: PMC9986671 (part 47 of 57)
Source: Rummagene, which extracts columns of genes from supplementary tables. Genes are given as human symbols even where the study used another organism, and not in the table's order.

Column: 41598_2023_30892_MOESM3_ESM.xlsx-GSE48350-Unnamed_946
Caption: infection (Fig. 1a and Supplementary 1). Pathway Analysis of upregulated genes showed AGE-RAGE and p5**3**  Supplementary Information 3
Genes (14): ARPC4 FHIP1B HMBOX1 NAGPA PTCD2 RAB40B RBM8A SLC25A36 SRP19 SSBP2 TBCB TMEM11 UQCR10 YME1L1

Column: 41598_2023_30892_MOESM3_ESM.xlsx-GSE48350-Unnamed_947
Caption: infection (Fig. 1a and Supplementary 1). Pathway Analysis of upregulated genes showed AGE-RAGE and p5**3**  Supplementary Information 3
Genes (13): AHCYL1 ALG10B BAG5 CFAP20 DNAJC14 DUSP14 GPR180 HPS5 PSMD14 RSL1D1 TUBGCP5 UBE3C WTAP

Column: 41598_2023_30892_MOESM3_ESM.xlsx-GSE48350-Unnamed_948
Caption: infection (Fig. 1a and Supplementary 1). Pathway Analysis of upregulated genes showed AGE-RAGE and p5**3**  Supplementary Information 3
Genes (13): ATF1 DLG1 DUS3L KLC2 MOB4 OGDH PIN1 PTBP1 RAB3GAP2 SEL1L TAF13 TMEM41A UBXN2A

Column: 41598_2023_30892_MOESM3_ESM.xlsx-GSE48350-Unnamed_949
Caption: infection (Fig. 1a and Supplementary 1). Pathway Analysis of upregulated genes showed AGE-RAGE and p5**3**  Supplementary Information 3
Genes (13): B9D1 BAG3 CCNI CEP43 DLG2 DMXL1 HBP1 ICE2 METTL13 RNF121 SLC4A1AP SUPT6H TAF10

Column: 41598_2023_30892_MOESM3_ESM.xlsx-GSE48350-Unnamed_950
Caption: infection (Fig. 1a and Supplementary 1). Pathway Analysis of upregulated genes showed AGE-RAGE and p5**3**  Supplementary Information 3
Genes (12): ELAC2 HDLBP MAPKAP1 MDM4 POP4 SERPINI1 TAF11 TBCE TMEM41B TOR1AIP1 ZFAND5 ZNF414

Column: 41598_2023_30892_MOESM3_ESM.xlsx-GSE48350-Unnamed_951
Caption: infection (Fig. 1a and Supplementary 1). Pathway Analysis of upregulated genes showed AGE-RAGE and p5**3**  Supplementary Information 3
Genes (13): ARID4B CCNH CDK13 CNTROB GRSF1 KIF3B NDST2 NOLC1 PEBP1 PSAP U2SURP ZFP91 ZNF655

Column: 41598_2023_30892_MOESM3_ESM.xlsx-GSE48350-Unnamed_952
Caption: infection (Fig. 1a and Supplementary 1). Pathway Analysis of upregulated genes showed AGE-RAGE and p5**3**  Supplementary Information 3
Genes (11): ACO2 ANKRD28 CDK16 DUSP28 EIF4A3 IRGQ PRDX5 SCYL3 SLC25A3 TMEM141 TMEM263

Column: 41598_2023_30892_MOESM3_ESM.xlsx-GSE48350-Unnamed_953
Caption: infection (Fig. 1a and Supplementary 1). Pathway Analysis of upregulated genes showed AGE-RAGE and p5**3**  Supplementary Information 3
Genes (11): CELF1 DNAJC25-GNG10 DOCK4 IL6R LSM5 MIPEP OGG1 REXO2 THUMPD3 TOGARAM1 TOMM20

Column: 41598_2023_30892_MOESM3_ESM.xlsx-GSE48350-Unnamed_954
Caption: infection (Fig. 1a and Supplementary 1). Pathway Analysis of upregulated genes showed AGE-RAGE and p5**3**  Supplementary Information 3
Genes (11): BRMS1L CLTA DOCK9 FDPS GEN1 ISY1 KIAA0319L NGRN RANGAP1 TMEM14A ZDHHC6

Column: 41598_2023_30892_MOESM3_ESM.xlsx-GSE48350-Unnamed_955
Caption: infection (Fig. 1a and Supplementary 1). Pathway Analysis of upregulated genes showed AGE-RAGE and p5**3**  Supplementary Information 3
Genes (12): ANKS6 CCDC137 CCNC ELAVL1 FAM131A MOB1A MRPL3 MTERF1 NUMA1 TMEM14B YDJC ZNF143

Column: 41598_2023_30892_MOESM3_ESM.xlsx-GSE48350-Unnamed_956
Caption: infection (Fig. 1a and Supplementary 1). Pathway Analysis of upregulated genes showed AGE-RAGE and p5**3**  Supplementary Information 3
Genes (12): ENDOG GCC2 LSM7 MRPL2 PAM16 POLL PPIH RBM42 REXO4 TASOR2 TMEM198 VTA1

Column: 41598_2023_30892_MOESM3_ESM.xlsx-GSE48350-Unnamed_957
Caption: infection (Fig. 1a and Supplementary 1). Pathway Analysis of upregulated genes showed AGE-RAGE and p5**3**  Supplementary Information 3
Genes (13): CD2AP CDK5 CYB5D2 FIBP MRPL1 PHF11 PTP4A1 R3HDM1 SCYL2 TOMM34 TRIM4 TSNARE1 ZNF408

Column: 41598_2023_30892_MOESM3_ESM.xlsx-GSE48350-Unnamed_958
Caption: infection (Fig. 1a and Supplementary 1). Pathway Analysis of upregulated genes showed AGE-RAGE and p5**3**  Supplementary Information 3
Genes (13): ABRAXAS2 ASAH2B CCAR2 EXO5 H1-2 MRPL9 PTP4A2 RB1 RCAN2 RPP25 TMEM126A TRIM5 WRNIP1

Column: 41598_2023_30892_MOESM3_ESM.xlsx-GSE48350-Unnamed_959
Caption: infection (Fig. 1a and Supplementary 1). Pathway Analysis of upregulated genes showed AGE-RAGE and p5**3**  Supplementary Information 3
Genes (13): ASPH BRD10 CCAR1 CLPB ENSA MAFG POLG PPIA RABL3 SERPINI1 SNAP29 SPG11 TAB3

Column: 41598_2023_30892_MOESM3_ESM.xlsx-GSE48350-Unnamed_960
Caption: infection (Fig. 1a and Supplementary 1). Pathway Analysis of upregulated genes showed AGE-RAGE and p5**3**  Supplementary Information 3
Genes (13): ACTR3 ANXA6 ATF5 CDK13 DGCR2 DIABLO MAML1 RPL7L1 SENP2 SERGEF SNRPA1 ZDHHC4 ZFP64

Column: 41598_2023_30892_MOESM3_ESM.xlsx-GSE48350-Unnamed_961
Caption: infection (Fig. 1a and Supplementary 1). Pathway Analysis of upregulated genes showed AGE-RAGE and p5**3**  Supplementary Information 3
Genes (11): CPEB4 DDX1 EIF4E2 GSK3A LUC7L2 PPP1R12A RTTN SMIM14 SPATA24 SRXN1 TIGD3

Column: 41598_2023_30892_MOESM3_ESM.xlsx-GSE48350-Unnamed_962
Caption: infection (Fig. 1a and Supplementary 1). Pathway Analysis of upregulated genes showed AGE-RAGE and p5**3**  Supplementary Information 3
Genes (12): CACNA1G CLTC DDX49 DUS4L DUSP14 EIF5B FAM53C ISCU RGS14 SFT2D2 SSR4 VBP1

Column: 41598_2023_30892_MOESM3_ESM.xlsx-GSE48350-Unnamed_963
Caption: infection (Fig. 1a and Supplementary 1). Pathway Analysis of upregulated genes showed AGE-RAGE and p5**3**  Supplementary Information 3
Genes (12): ARNT ATP5IF1 ATP6V1A CCNL2 GTF2A1 METTL14 PIP5K1A POLDIP3 SMIM13 SRP54 TMEM243 YWHAB

Column: 41598_2023_30892_MOESM3_ESM.xlsx-GSE48350-Unnamed_964
Caption: infection (Fig. 1a and Supplementary 1). Pathway Analysis of upregulated genes showed AGE-RAGE and p5**3**  Supplementary Information 3
Genes (12): ADO CCNL1 EARS2 MAN2A2 MTERF3 MTR NUDT16L1 PGAP4 RPL36A SIN3A U2AF1L4 VEZF1

Column: 41598_2023_30892_MOESM3_ESM.xlsx-GSE48350-Unnamed_965
Caption: infection (Fig. 1a and Supplementary 1). Pathway Analysis of upregulated genes showed AGE-RAGE and p5**3**  Supplementary Information 3
Genes (12): CLINT1 EEF1AKMT2 GMDS MRM1 MTERF4 NDUFC1 PPP1R9B SEC62 SF3B5 SLX9 TBC1D13 TSPYL2

Column: 41598_2023_30892_MOESM3_ESM.xlsx-GSE48350-Unnamed_966
Caption: infection (Fig. 1a and Supplementary 1). Pathway Analysis of upregulated genes showed AGE-RAGE and p5**3**  Supplementary Information 3
Genes (9): ATP6V1D CRTAP IMP3 MECR PDE6D RAD23A SF3B2 TMEM186 VCPKMT

Column: 41598_2023_30892_MOESM3_ESM.xlsx-GSE48350-Unnamed_967
Caption: infection (Fig. 1a and Supplementary 1). Pathway Analysis of upregulated genes showed AGE-RAGE and p5**3**  Supplementary Information 3
Genes (12): BUD31 CLASP2 CYB561D2 PGPEP1 RAD23B RBBP4 SNAP47 THAP2 TMEM160 UBE2B UNC13A ZC3H15

Column: 41598_2023_30892_MOESM3_ESM.xlsx-GSE48350-Unnamed_968
Caption: infection (Fig. 1a and Supplementary 1). Pathway Analysis of upregulated genes showed AGE-RAGE and p5**3**  Supplementary Information 3
Genes (12): CD2BP2 DDX55 GPX4 HSPA14 HSPA9 MGRN1 NHLRC3 PTCD3 PUF60 QTRT1 RPP40 TBL2

Column: 41598_2023_30892_MOESM3_ESM.xlsx-GSE48350-Unnamed_969
Caption: infection (Fig. 1a and Supplementary 1). Pathway Analysis of upregulated genes showed AGE-RAGE and p5**3**  Supplementary Information 3
Genes (11): CNOT10 DDX56 DNMT3A DSTYK FOXRED1 HSPA13 PIK3C3 PTCD2 SMAD4 SOX12 ZNF507

Column: 41598_2023_30892_MOESM3_ESM.xlsx-GSE48350-Unnamed_970
Caption: infection (Fig. 1a and Supplementary 1). Pathway Analysis of upregulated genes showed AGE-RAGE and p5**3**  Supplementary Information 3
Genes (13): ALYREF DDX51 FASN KIF20B MED6 NASP OTULINL PPP1R12B RBBP6 RIOK1 TSPAN31 WTAP ZFP91

Column: 41598_2023_30892_MOESM3_ESM.xlsx-GSE48350-Unnamed_971
Caption: infection (Fig. 1a and Supplementary 1). Pathway Analysis of upregulated genes showed AGE-RAGE and p5**3**  Supplementary Information 3
Genes (13): AP3S1 ARHGAP1 BDP1 CDC42 FNIP1 LCA5 MMADHC PEX2 REXO4 RPL24 TBCB TMEM165 UBE2S

Column: 41598_2023_30892_MOESM3_ESM.xlsx-GSE48350-Unnamed_972
Caption: infection (Fig. 1a and Supplementary 1). Pathway Analysis of upregulated genes showed AGE-RAGE and p5**3**  Supplementary Information 3
Genes (11): ARID3B DCAF11 MASTL NABP2 NDUFB9 OSBPL11 PATL1 PPP1R37 TBCA YME1L1 ZC3H10

Column: 41598_2023_30892_MOESM3_ESM.xlsx-GSE48350-Unnamed_973
Caption: infection (Fig. 1a and Supplementary 1). Pathway Analysis of upregulated genes showed AGE-RAGE and p5**3**  Supplementary Information 3
Genes (12): ALG10B ATF2 CCDC85C CREB3 CTR9 DCAF13 ENOPH1 GET3 HSBP1 NABP1 NDUFB8 SMAD5

Column: 41598_2023_30892_MOESM3_ESM.xlsx-GSE48350-Unnamed_974
Caption: infection (Fig. 1a and Supplementary 1). Pathway Analysis of upregulated genes showed AGE-RAGE and p5**3**  Supplementary Information 3
Genes (11): ATP5PF DEGS1 DNAJC17 DUS3L EIF4E2 PCMTD1 POP1 SEC23A SPAG9 SSR2 ZNF107

Column: 41598_2023_30892_MOESM3_ESM.xlsx-GSE48350-Unnamed_975
Caption: infection (Fig. 1a and Supplementary 1). Pathway Analysis of upregulated genes showed AGE-RAGE and p5**3**  Supplementary Information 3
Genes (13): ANKRD54 ATP5ME EIF4H GTF3C5 LMBRD2 MANSC1 RNF167 RPL35A SFT2D2 SLC39A10 TESK1 TMEM116 TSPYL4

Column: 41598_2023_30892_MOESM3_ESM.xlsx-GSE48350-Unnamed_976
Caption: infection (Fig. 1a and Supplementary 1). Pathway Analysis of upregulated genes showed AGE-RAGE and p5**3**  Supplementary Information 3
Genes (11): ATP5PO BRD8 CUL4A HNRNPA0 LSG1 NAA35 NDUFB5 OSER1 PHTF2 RFXAP SOS1

Column: 41598_2023_30892_MOESM3_ESM.xlsx-GSE48350-Unnamed_977
Caption: infection (Fig. 1a and Supplementary 1). Pathway Analysis of upregulated genes showed AGE-RAGE and p5**3**  Supplementary Information 3
Genes (13): BAZ1A CCDC90B CDC5L DYRK3 MAK16 NDUFS1 OSGEP PKNOX1 RAD50 RNF31 RPN1 USP39 ZNF586

Column: 41598_2023_30892_MOESM3_ESM.xlsx-GSE48350-Unnamed_978
Caption: infection (Fig. 1a and Supplementary 1). Pathway Analysis of upregulated genes showed AGE-RAGE and p5**3**  Supplementary Information 3
Genes (13): ATP5MG DYRK2 FOS GTF2A1 GTSE1 MCM3AP NAA38 NOLC1 PFKL PRCC PSTK SF3B4 ZNF101

Column: 41598_2023_30892_MOESM3_ESM.xlsx-GSE48350-Unnamed_979
Caption: infection (Fig. 1a and Supplementary 1). Pathway Analysis of upregulated genes showed AGE-RAGE and p5**3**  Supplementary Information 3
Genes (12): EAPP EIF3K KATNB1 MED29 MNX1 PINX1 RAD51 USP48 WBP2 ZMPSTE24 ZNF584 ZNF594

Column: 41598_2023_30892_MOESM3_ESM.xlsx-GSE48350-Unnamed_980
Caption: infection (Fig. 1a and Supplementary 1). Pathway Analysis of upregulated genes showed AGE-RAGE and p5**3**  Supplementary Information 3
Genes (12): APH1A DCTN6 DESI1 EIF3B ENDOG ESF1 HSPA1L MED28 NDUFB1 NGLY1 SF3B2 WBP4

Column: 41598_2023_30892_MOESM3_ESM.xlsx-GSE48350-Unnamed_981
Caption: infection (Fig. 1a and Supplementary 1). Pathway Analysis of upregulated genes showed AGE-RAGE and p5**3**  Supplementary Information 3
Genes (12): DDB1 FOXK1 GPS1 HDGFL2 LAPTM5 LTV1 NAA20 RHEBL1 RIC8B TCHP TGOLN2 TRNAU1AP

Column: 41598_2023_30892_MOESM3_ESM.xlsx-GSE48350-Unnamed_982
Caption: infection (Fig. 1a and Supplementary 1). Pathway Analysis of upregulated genes showed AGE-RAGE and p5**3**  Supplementary Information 3
Genes (13): ATP5F1B CACUL1 GOSR2 MMACHC NSD2 RBBP7 SENP2 SLC19A1 SMARCAL1 TIMM13 TMEM126A TTC9C ZBTB40

Column: 41598_2023_30892_MOESM3_ESM.xlsx-GSE48350-Unnamed_983
Caption: infection (Fig. 1a and Supplementary 1). Pathway Analysis of upregulated genes showed AGE-RAGE and p5**3**  Supplementary Information 3
Genes (12): CDC37L1 DDX23 LUC7L2 MZT1 NIP7 NUDT2 RABL3 TGIF2 TIMM10 TRMT61B ZNF143 ZNF706

Column: 41598_2023_30892_MOESM3_ESM.xlsx-GSE48350-Unnamed_984
Caption: infection (Fig. 1a and Supplementary 1). Pathway Analysis of upregulated genes showed AGE-RAGE and p5**3**  Supplementary Information 3
Genes (13): ACD ACTB AGBL5 ATF7 COA8 LARS1 NAV1 PWP1 SAP18 SINHCAF TM9SF3 TSR3 ZNF500

Column: 41598_2023_30892_MOESM3_ESM.xlsx-GSE48350-Unnamed_985
Caption: infection (Fig. 1a and Supplementary 1). Pathway Analysis of upregulated genes showed AGE-RAGE and p5**3**  Supplementary Information 3
Genes (13): ATP6V1B2 CHURC1 DHX35 FNIP1 LRRC8A MCPH1 MORN4 PRR14L SIVA1 SNRPD2 SRP72 TMEM126B UBAP2L

Column: 41598_2023_30892_MOESM3_ESM.xlsx-GSE48350-Unnamed_986
Caption: infection (Fig. 1a and Supplementary 1). Pathway Analysis of upregulated genes showed AGE-RAGE and p5**3**  Supplementary Information 3
Genes (13): AGFG2 ATP5F1D BRD9 CDCA3 CHMP5 GNB1L HERC1 MFN2 MORN2 PNO1 TAF10 WASF2 ZNF621

Column: 41598_2023_30892_MOESM3_ESM.xlsx-GSE48350-Unnamed_987
Caption: infection (Fig. 1a and Supplementary 1). Pathway Analysis of upregulated genes showed AGE-RAGE and p5**3**  Supplementary Information 3
Genes (12): AGPAT5 CNNM2 DHX36 JMJD6 LPCAT3 PRRC2C RPL15 SNRPD1 SPAG7 TAF11 TPRG1L ZSWIM6

Column: 41598_2023_30892_MOESM3_ESM.xlsx-GSE48350-Unnamed_988
Caption: infection (Fig. 1a and Supplementary 1). Pathway Analysis of upregulated genes showed AGE-RAGE and p5**3**  Supplementary Information 3
Genes (13): ASAP1 ATP2B4 ATP9B DOP1A DTD1 EPC1 MAD2L1BP PCBP2 PLA2G6 SEMA4B TOB2 TRMT6 ZSWIM3

Column: 41598_2023_30892_MOESM3_ESM.xlsx-GSE48350-Unnamed_989
Caption: infection (Fig. 1a and Supplementary 1). Pathway Analysis of upregulated genes showed AGE-RAGE and p5**3**  Supplementary Information 3
Genes (12): ADRM1 BRAF COX7A2L CRBN HIVEP1 IWS1 LAMTOR4 PDAP1 RNF2 SEC23B SF3A3 SNRPD3

Column: 41598_2023_30892_MOESM3_ESM.xlsx-GSE48350-Unnamed_990
Caption: infection (Fig. 1a and Supplementary 1). Pathway Analysis of upregulated genes showed AGE-RAGE and p5**3**  Supplementary Information 3
Genes (12): ADD2 ANKRD39 CFLAR CHFR CNNM3 NUDT21 RNF214 RRAGC SF3A1 SPA17 SURF6 U2AF1L4

Column: 41598_2023_30892_MOESM3_ESM.xlsx-GSE48350-Unnamed_991
Caption: infection (Fig. 1a and Supplementary 1). Pathway Analysis of upregulated genes showed AGE-RAGE and p5**3**  Supplementary Information 3
Genes (12): AAMP BPNT1 BRF2 HIVEP2 PDE12 PIP5K1A PNKD PRORP PTPN12 TBC1D22A TRA2B ZBED11

Column: 41598_2023_30892_MOESM3_ESM.xlsx-GSE48350-Unnamed_992
Caption: infection (Fig. 1a and Supplementary 1). Pathway Analysis of upregulated genes showed AGE-RAGE and p5**3**  Supplementary Information 3
Genes (13): ABCF3 AGK CDC42BPA CRYM GRWD1 NDUFA9 PIP5K1C RABIF RBM12 SMARCC1 TMEM198 TOGARAM1 TUSC2

Column: 41598_2023_30892_MOESM3_ESM.xlsx-GSE48350-Unnamed_993
Caption: infection (Fig. 1a and Supplementary 1). Pathway Analysis of upregulated genes showed AGE-RAGE and p5**3**  Supplementary Information 3
Genes (12): CARD8 ETNK1 FAHD1 FUCA1 GUF1 HJURP KLF3 METAP1D OGDH PTCD3 SPATA33 TSPAN1

Column: 41598_2023_30892_MOESM3_ESM.xlsx-GSE48350-Unnamed_994
Caption: infection (Fig. 1a and Supplementary 1). Pathway Analysis of upregulated genes showed AGE-RAGE and p5**3**  Supplementary Information 3
Genes (12): CSNK1D CUL4A INAFM1 MYO15B N4BP1 NDE1 NDUFA7 REL SPEN TAOK1 VDAC2 YEATS4

Column: 41598_2023_30892_MOESM3_ESM.xlsx-GSE48350-Unnamed_995
Caption: infection (Fig. 1a and Supplementary 1). Pathway Analysis of upregulated genes showed AGE-RAGE and p5**3**  Supplementary Information 3
Genes (13): BEST1 CDC40 FASN GTF2H1 HBP1 MARCKS NDUFA6 OTUD3 SNX5 SPRY4 TAF5 TSR1 TTLL11

Column: 41598_2023_30892_MOESM3_ESM.xlsx-GSE48350-Unnamed_996
Caption: infection (Fig. 1a and Supplementary 1). Pathway Analysis of upregulated genes showed AGE-RAGE and p5**3**  Supplementary Information 3
Genes (12): CPEB3 DTNBP1 EBAG9 MAEA MGAT4B NDUFA5 PPA2 RBM45 SEC31A SNTB2 TELO2 TTC9C

Column: 41598_2023_30892_MOESM3_ESM.xlsx-GSE48350-Unnamed_997
Caption: infection (Fig. 1a and Supplementary 1). Pathway Analysis of upregulated genes showed AGE-RAGE and p5**3**  Supplementary Information 3
Genes (13): ARPC5L CDC37 CHP1 CRAT CTSA CUTA GTF2H3 METAP1 MTMR12 NAP1L4 NDUFA3 RAD18 RPL26L1

Column: 41598_2023_30892_MOESM3_ESM.xlsx-GSE48350-Unnamed_998
Caption: infection (Fig. 1a and Supplementary 1). Pathway Analysis of upregulated genes showed AGE-RAGE and p5**3**  Supplementary Information 3
Genes (12): ADAT2 APP BIVM FAM50B FAM76B HNRNPR MTMR11 SLC25A37 TCF25 UQCC5 XRCC6 ZNF451

Column: 41598_2023_30892_MOESM3_ESM.xlsx-GSE48350-Unnamed_999
Caption: infection (Fig. 1a and Supplementary 1). Pathway Analysis of upregulated genes showed AGE-RAGE and p5**3**  Supplementary Information 3
Genes (10): CLTC EIF1B FGFRL1 MED19 RNF44 TAF1 TM9SF2 TRMT2A XRCC4 ZNF613

Column: 41598_2023_30892_MOESM3_ESM.xlsx-GSE48350-Unnamed_1000
Caption: infection (Fig. 1a and Supplementary 1). Pathway Analysis of upregulated genes showed AGE-RAGE and p5**3**  Supplementary Information 3
Genes (12): ADO ANKRD49 AP1S1 ARHGAP5 CCM2 FAM204A GGNBP2 NLN RUSC2 TM9SF1 XRCC5 ZNF175

Column: 41598_2023_30892_MOESM3_ESM.xlsx-GSE48350-Unnamed_1001
Caption: infection (Fig. 1a and Supplementary 1). Pathway Analysis of upregulated genes showed AGE-RAGE and p5**3**  Supplementary Information 3
Genes (12): CEP95 DDA1 DGUOK EPB41 MORN2 NUCLEOLIN NUDT15 PFAS PTPN4 RIPOR3 WNK1 ZNF174

Column: 41598_2023_30892_MOESM3_ESM.xlsx-GSE48350-Unnamed_1002
Caption: infection (Fig. 1a and Supplementary 1). Pathway Analysis of upregulated genes showed AGE-RAGE and p5**3**  Supplementary Information 3
Genes (11): AHCYL1 CDKN2AIP CLINT1 DCAF5 IST1 MED13 NHP2 PEMT PTDSS1 RIPOR1 TRMT6

Column: 41598_2023_30892_MOESM3_ESM.xlsx-GSE48350-Unnamed_1003
Caption: infection (Fig. 1a and Supplementary 1). Pathway Analysis of upregulated genes showed AGE-RAGE and p5**3**  Supplementary Information 3
Genes (11): CALM3 CHAF1A CNPY2 CYB561D2 DCAF4 DDX11 GLUL LAMTOR3 MBTD1 NUAK2 TXNDC15

Column: 41598_2023_30892_MOESM3_ESM.xlsx-GSE48350-Unnamed_1004
Caption: infection (Fig. 1a and Supplementary 1). Pathway Analysis of upregulated genes showed AGE-RAGE and p5**3**  Supplementary Information 3
Genes (11): ABT1 ATG10 CYB5D2 DPH2 ENOPH1 GLE1 IL6ST INTS7 LAMTOR5 STAT5B ZNF555

Column: 41598_2023_30892_MOESM3_ESM.xlsx-GSE48350-Unnamed_1005
Caption: infection (Fig. 1a and Supplementary 1). Pathway Analysis of upregulated genes showed AGE-RAGE and p5**3**  Supplementary Information 3
Genes (12): DHX29 EGR1 ENSA GLYR1 JMJD4 LIN52 PUS10 REV1 RNF115 VPS8 ZDHHC3 ZNF430

Column: 41598_2023_30892_MOESM3_ESM.xlsx-GSE48350-Unnamed_1006
Caption: infection (Fig. 1a and Supplementary 1). Pathway Analysis of upregulated genes showed AGE-RAGE and p5**3**  Supplementary Information 3
Genes (10): ANKRD16 AP3S1 BAZ1A CCAR1 DPH5 GTPBP8 INO80C RGL2 RTTN SLC11A2

Column: 41598_2023_30892_MOESM3_ESM.xlsx-GSE48350-Unnamed_1007
Caption: infection (Fig. 1a and Supplementary 1). Pathway Analysis of upregulated genes showed AGE-RAGE and p5**3**  Supplementary Information 3
Genes (12): ABHD2 CCDC124 GTPBP2 INPP4A KHDRBS1 MED29 PIP4K2C RAB27A SCAP TUSC2 UBE2L3 ZC3H10

Column: 41598_2023_30892_MOESM3_ESM.xlsx-GSE48350-Unnamed_1008
Caption: infection (Fig. 1a and Supplementary 1). Pathway Analysis of upregulated genes showed AGE-RAGE and p5**3**  Supplementary Information 3
Genes (11): ABHD13 ANKRD11 ATG12 BRCA1 CARHSP1 INO80D MAP4 OGFOD1 OSGIN2 PHF20L1 SSR4

Column: 41598_2023_30892_MOESM3_ESM.xlsx-GSE48350-Unnamed_1009
Caption: infection (Fig. 1a and Supplementary 1). Pathway Analysis of upregulated genes showed AGE-RAGE and p5**3**  Supplementary Information 3
Genes (11): ADPRH AIMP2 CEP57L1 GLO1 IFNGR1 MAEA SLC7A11 SPATA24 TRAP1 TXNDC9 ZNF169

Column: 41598_2023_30892_MOESM3_ESM.xlsx-GSE48350-Unnamed_1010
Caption: infection (Fig. 1a and Supplementary 1). Pathway Analysis of upregulated genes showed AGE-RAGE and p5**3**  Supplementary Information 3
Genes (12): ACOT8 ANAPC13 APMAP BOD1L1 ECHDC1 EZR KIF21A MED25 NUS1 TARS1 TMEM175 WASL

Column: 41598_2023_30892_MOESM3_ESM.xlsx-GSE48350-Unnamed_1011
Caption: infection (Fig. 1a and Supplementary 1). Pathway Analysis of upregulated genes showed AGE-RAGE and p5**3**  Supplementary Information 3
Genes (10): BAG4 CCNL2 CREM KIF15 LSG1 MEN1 NHLRC3 SEH1L SUGP2 ZFPM1

Column: 41598_2023_30892_MOESM3_ESM.xlsx-GSE48350-Unnamed_1012
Caption: infection (Fig. 1a and Supplementary 1). Pathway Analysis of upregulated genes showed AGE-RAGE and p5**3**  Supplementary Information 3
Genes (9): CSRNP1 CTBP1 GMPS INSR KRABD5 L2HGDH PIH1D1 PNISR SMIM7

Column: 41598_2023_30892_MOESM3_ESM.xlsx-GSE48350-Unnamed_1013
Caption: infection (Fig. 1a and Supplementary 1). Pathway Analysis of upregulated genes showed AGE-RAGE and p5**3**  Supplementary Information 3
Genes (12): ABL1 CCDC90B CCNL1 CYB561A3 LIN7C NAT10 PPARA REV3L RNPC3 SIAH2 SMIM8 ZNF160

Column: 41598_2023_30892_MOESM3_ESM.xlsx-GSE48350-Unnamed_1014
Caption: infection (Fig. 1a and Supplementary 1). Pathway Analysis of upregulated genes showed AGE-RAGE and p5**3**  Supplementary Information 3
Genes (11): ANAPC10 EIF1AD MED8 NANP NLN SEC62 SF3B5 SLC15A4 SLC33A1 ZNF473 ZNRD2

Column: 41598_2023_30892_MOESM3_ESM.xlsx-GSE48350-Unnamed_1015
Caption: infection (Fig. 1a and Supplementary 1). Pathway Analysis of upregulated genes showed AGE-RAGE and p5**3**  Supplementary Information 3
Genes (12): ANAPC11 ANKRD34A ARIH1 G3BP1 GTF2F1 INPP5A KNOP1 MED4 NUDCD3 OAT SF3B2 TMPO

Column: 41598_2023_30892_MOESM3_ESM.xlsx-GSE48350-Unnamed_1016
Caption: infection (Fig. 1a and Supplementary 1). Pathway Analysis of upregulated genes showed AGE-RAGE and p5**3**  Supplementary Information 3
Genes (10): AKAP11 BTN2A2 G3BP2 IMP3 INPP5F LDHB LIN37 MED6 NCOA2 ZNF593

Column: 41598_2023_30892_MOESM3_ESM.xlsx-GSE48350-Unnamed_1017
Caption: infection (Fig. 1a and Supplementary 1). Pathway Analysis of upregulated genes showed AGE-RAGE and p5**3**  Supplementary Information 3
Genes (12): ANKRD40 BTN2A1 CCT2 CLPX IMP4 KTI12 LCN10 LDHA NANS NIP7 PGK1 PHLPP1

Column: 41598_2023_30892_MOESM3_ESM.xlsx-GSE48350-Unnamed_1018
Caption: infection (Fig. 1a and Supplementary 1). Pathway Analysis of upregulated genes showed AGE-RAGE and p5**3**  Supplementary Information 3
Genes (11): ASL EIF4EBP2 ERH NTHL1 RITA1 RPL10 SEC13 SREBF1 STAM THAP2 ZSWIM6

Column: 41598_2023_30892_MOESM3_ESM.xlsx-GSE48350-Unnamed_1019
Caption: infection (Fig. 1a and Supplementary 1). Pathway Analysis of upregulated genes showed AGE-RAGE and p5**3**  Supplementary Information 3
Genes (12): BRIX1 HMOX2 HSPBAP1 LSM4 MED7 SCAI SREBF2 THAP4 TIMM13 TTPAL WARS1 ZSWIM3

Column: 41598_2023_30892_MOESM3_ESM.xlsx-GSE48350-Unnamed_1020
Caption: infection (Fig. 1a and Supplementary 1). Pathway Analysis of upregulated genes showed AGE-RAGE and p5**3**  Supplementary Information 3
Genes (11): CLPP DUS2 FUS HSPA14 METTL2B NAA50 NUDT22 PPP1R3F RHEB SRPK2 STARD3NL

Column: 41598_2023_30892_MOESM3_ESM.xlsx-GSE48350-Unnamed_1021
Caption: infection (Fig. 1a and Supplementary 1). Pathway Analysis of upregulated genes showed AGE-RAGE and p5**3**  Supplementary Information 3
Genes (12): ACAD9 ACADSB ARPC4 BARD1 CANX CDK2 ENY2 HSPA13 NUDT21 RABGAP1L THAP6 YME1L1

Column: 41598_2023_30892_MOESM3_ESM.xlsx-GSE48350-Unnamed_1022
Caption: infection (Fig. 1a and Supplementary 1). Pathway Analysis of upregulated genes showed AGE-RAGE and p5**3**  Supplementary Information 3
Genes (12): ALG10B ANKRD16 CCT6A CD2BP2 CENPF HPS5 MRPS7 PRELID1 RNF181 TM9SF4 TMEM50B UFC1

Column: 41598_2023_30892_MOESM3_ESM.xlsx-GSE48350-Unnamed_1023
Caption: infection (Fig. 1a and Supplementary 1). Pathway Analysis of upregulated genes showed AGE-RAGE and p5**3**  Supplementary Information 3
Genes (10): CENPI CREBRF CSDE1 DEPDC5 IARS1 MOB4 NFATC3 RNF121 SIAH2 TMEM165

Column: 41598_2023_30892_MOESM3_ESM.xlsx-GSE48350-Unnamed_1024
Caption: infection (Fig. 1a and Supplementary 1). Pathway Analysis of upregulated genes showed AGE-RAGE and p5**3**  Supplementary Information 3
Genes (11): ANP32B ARPC2 EEF1E1 GPR153 MAPKAP1 NCOA7 NF2 PREB RMDN3 TSR2 VPS26C

Column: 41598_2023_30892_MOESM3_ESM.xlsx-GSE48350-Unnamed_1025
Caption: infection (Fig. 1a and Supplementary 1). Pathway Analysis of upregulated genes showed AGE-RAGE and p5**3**  Supplementary Information 3
Genes (12): ALDH18A1 ATXN7L3B BAG4 CAB39 CCDC88A EIF4G2 IRF2BP2 KIF20B RNF138 STK40 YPEL1 ZNF414

Column: 41598_2023_30892_MOESM3_ESM.xlsx-GSE48350-Unnamed_1026
Caption: infection (Fig. 1a and Supplementary 1). Pathway Analysis of upregulated genes showed AGE-RAGE and p5**3**  Supplementary Information 3
Genes (11): ACO2 ANKRD54 CC2D1A DUSP19 HMBOX1 LNP1 MGAT2 MMADHC NR1D2 STAG1 YPEL5

Column: 41598_2023_30892_MOESM3_ESM.xlsx-GSE48350-Unnamed_1027
Caption: infection (Fig. 1a and Supplementary 1). Pathway Analysis of upregulated genes showed AGE-RAGE and p5**3**  Supplementary Information 3
Genes (10): ANP32B ATR BAG1 BRK1 EBAG9 HNRNPL MYO9B NIT1 RPL18 STX12

Column: 41598_2023_30892_MOESM3_ESM.xlsx-GSE48350-Unnamed_1028
Caption: infection (Fig. 1a and Supplementary 1). Pathway Analysis of upregulated genes showed AGE-RAGE and p5**3**  Supplementary Information 3
Genes (12): CRAT FEN1 L3MBTL2 PPP3R1 PTBP1 RMND1 SF3A1 SLC15A4 STX18 TOLLIP TRAM1 TTC4

Column: 41598_2023_30892_MOESM3_ESM.xlsx-GSE48350-Unnamed_1029
Caption: infection (Fig. 1a and Supplementary 1). Pathway Analysis of upregulated genes showed AGE-RAGE and p5**3**  Supplementary Information 3
Genes (12): ATP5PF BRF2 CDC73 FASTKD2 FRYL HNRNPF IGHMBP2 METTL14 MOAP1 OTULIN PRDX5 SH3KBP1

Column: 41598_2023_30892_MOESM3_ESM.xlsx-GSE48350-Unnamed_1030
Caption: infection (Fig. 1a and Supplementary 1). Pathway Analysis of upregulated genes showed AGE-RAGE and p5**3**  Supplementary Information 3
Genes (10): ATP5ME CCNYL1 CDKN3 EXOSC6 FASTKD3 HNRNPD METTL13 RIC8B TOR1A ZNF408

Column: 41598_2023_30892_MOESM3_ESM.xlsx-GSE48350-Unnamed_1031
Caption: infection (Fig. 1a and Supplementary 1). Pathway Analysis of upregulated genes showed AGE-RAGE and p5**3**  Supplementary Information 3
Genes (12): ATP5PD DIPK1B FAF1 GM2A GTF2H1 MNT OTUD4 PGM2 PPAN-P2RY11 PPT1 YPEL2 ZNF148

Column: 41598_2023_30892_MOESM3_ESM.xlsx-GSE48350-Unnamed_1032
Caption: infection (Fig. 1a and Supplementary 1). Pathway Analysis of upregulated genes showed AGE-RAGE and p5**3**  Supplementary Information 3
Genes (12): ACP2 ANKRD24 BRCC3 CEP83 GDI2 GTF2H3 MPV17L2 MYL6B NR2C2AP PAK1 SIN3A SRP19

Column: 41598_2023_30892_MOESM3_ESM.xlsx-GSE48350-Unnamed_1033
Caption: infection (Fig. 1a and Supplementary 1). Pathway Analysis of upregulated genes showed AGE-RAGE and p5**3**  Supplementary Information 3
Genes (11): ACP1 ATP5PO CDK17 EXOSC9 FAM204A NARF NNT OLA1 OPA3 RAMAC TRMT5

Column: 41598_2023_30892_MOESM3_ESM.xlsx-GSE48350-Unnamed_1034
Caption: infection (Fig. 1a and Supplementary 1). Pathway Analysis of upregulated genes showed AGE-RAGE and p5**3**  Supplementary Information 3
Genes (11): ACTR3 ATP5F1B BRAP ICE1 MESP1 METTL17 NUDT19 RLIM SCAND1 TSLIG1 ZMYM4

Column: 41598_2023_30892_MOESM3_ESM.xlsx-GSE48350-Unnamed_1035
Caption: infection (Fig. 1a and Supplementary 1). Pathway Analysis of upregulated genes showed AGE-RAGE and p5**3**  Supplementary Information 3
Genes (12): CCT7 COMMD9 EIF5A GPX4 ICE2 LAMTOR3 LSM3 NKIRAS2 NUDT18 PHF1 PRPF19 ZNF143

Column: 41598_2023_30892_MOESM3_ESM.xlsx-GSE48350-Unnamed_1036
Caption: infection (Fig. 1a and Supplementary 1). Pathway Analysis of upregulated genes showed AGE-RAGE and p5**3**  Supplementary Information 3
Genes (12): ATP5F1E CCT5 CDK9 ELAC2 EPB41L4B NUDT13 SMIM14 TIPE1 WASHC4 ZFAND5 ZNF142 ZNF576

Column: 41598_2023_30892_MOESM3_ESM.xlsx-GSE48350-Unnamed_1037
Caption: infection (Fig. 1a and Supplementary 1). Pathway Analysis of upregulated genes showed AGE-RAGE and p5**3**  Supplementary Information 3
Genes (12): AASDHPPT CDK7 DHX35 EIF5B KIF13B KRI1 LAMTOR5 LOXL3 MAP4K1 PNO1 ZFP91 ZNF443

Column: 41598_2023_30892_MOESM3_ESM.xlsx-GSE48350-Unnamed_1038
Caption: infection (Fig. 1a and Supplementary 1). Pathway Analysis of upregulated genes showed AGE-RAGE and p5**3**  Supplementary Information 3
Genes (11): ACTR2 AIFM2 ANKRD6 ATP6V0B BNIP3L CCT4 CDK5 DHX36 GPN1 KCNAB2 PEBP1

Column: 41598_2023_30892_MOESM3_ESM.xlsx-GSE48350-Unnamed_1039
Caption: infection (Fig. 1a and Supplementary 1). Pathway Analysis of upregulated genes showed AGE-RAGE and p5**3**  Supplementary Information 3
Genes (10): CDKL5 ERI3 PRMT7 SMIM13 TSC22D4 TSNAX UBE3A YEATS4 ZFP64 ZNF367

Column: 41598_2023_30892_MOESM3_ESM.xlsx-GSE48350-Unnamed_1040
Caption: infection (Fig. 1a and Supplementary 1). Pathway Analysis of upregulated genes showed AGE-RAGE and p5**3**  Supplementary Information 3
Genes (12): CAAP1 CAMLG COMMD10 IST1 MAEA PRMT1 PRORP PTP4A1 RNF185 SURF6 TEAD3 YIPF2

Column: 41598_2023_30892_MOESM3_ESM.xlsx-GSE48350-Unnamed_1041
Caption: infection (Fig. 1a and Supplementary 1). Pathway Analysis of upregulated genes showed AGE-RAGE and p5**3**  Supplementary Information 3
Genes (12): APMAP CEP68 EIF1AX FIBP PPP6C SMIM19 SYMPK TFEB TRAF7 UCHL3 YARS2 YIPF3

Column: 41598_2023_30892_MOESM3_ESM.xlsx-GSE48350-Unnamed_1042
Caption: infection (Fig. 1a and Supplementary 1). Pathway Analysis of upregulated genes showed AGE-RAGE and p5**3**  Supplementary Information 3
Genes (10): ATRX CDK13 CHP1 CNPY2 ERCC6L2 NARS1 NME1 SART1 SMDT1 ZBED6

Column: 41598_2023_30892_MOESM3_ESM.xlsx-GSE48350-Unnamed_1043
Caption: infection (Fig. 1a and Supplementary 1). Pathway Analysis of upregulated genes showed AGE-RAGE and p5**3**  Supplementary Information 3
Genes (12): METTL14 POLRMT RAD18 RBM12 RHOF RPA2 RPUSD4 SARS2 SLX9 TERF1 TMEM256 ZNF565
